Paper: PMC9886283 (part 228 of 238)
Gene lists read by software from the paper's tables and supplementary files (Rummagene). Names were converted to human gene symbols, whatever the organism studied; row order is not kept.

Column: Table1.XLSX-target_module_dn_symbol-Unnamed_202
Caption: Click here for additional data file
Genes (2481): A2M AAAS AACS AAR2 ABCC1 ABCC6 ABCD2 ABCE1 ABHD10 ABHD11 ABHD14A ABHD18 ABL1 ACACA ACADVL ACAT1 ACBD3 ACD ACLY ACO1 ACP6 ACSBG1 ACSF2 ACTB ACTG2 ACTN3 ACTN4 ACTR1B ACVRL1 ADAM19 ADAM22 ADAM30 ADAM8 ADAMDEC1 ADAMTSL2 ADAP1 ADARB2 ADCY1 ADCY3 ADCY7 ADGRE5 ADGRL4 ADH5 ADIRF ADISSP ADM ADM2 ADORA3 ADSL AEBP1 AFF1 AFG3L2 AGBL5 AGFG1 AGFG2 AGO1 AGO4 AHDC1 AHI1 AIMP2 AIP AIRIM AK1 AKAP10 AKAP5 AKAP6 AKIRIN1 AKR1B1 AKR7A3 ALDH18A1 ALDH1B1 ALDH2 ALDOA ALDOB ALG5 ALG6 AMD1 ANAPC1 ANAPC15 ANAPC5 ANG ANGEL1 ANK2 ANKFY1 ANKRA2 ANKRD12 ANKRD17 ANKRD2 ANKRD26 ANKRD49 ANO2 ANP32A ANTKMT ANXA2 ANXA4 ANXA5 AOAH AP2A2 AP2S1 AP3B1 AP4E1 AP5Z1 APIP APLNR APOBEC3G APOBR APOL3 APOOL APP AQP4 AQP7 AQR AR ARAF ARF5 ARHGAP11A ARHGAP17 ARHGAP35 ARHGAP44 ARHGAP45 ARHGDIA ARHGEF28 ARHGEF6 ARID1A ARID4A ARL1 ARL15 ARL2BP ARL4C ARL4D ARL6IP1 ARL6IP5 ARMC6 ARMCX1 ARPC3 ARPC5L ARPP19 ARRB2 ART4 ASCC3 ASF1B ASIC3 ASL ASPM ASPN ASS1 ATAD2 ATAD2B ATAD3A ATF1 ATF6 ATF7IP ATG2A ATG7 ATIC ATMIN ATN1 ATP13A1 ATP2B3 ATP2C1 ATP5F1A ATP5F1E ATP5IF1 ATP5MC1 ATP5MC2 ATP5ME ATP5MJ ATP5PD ATP5PF ATP5PO ATP6AP2 ATP6V0B ATP6V0E1 ATP6V1A ATP6V1D ATP6V1G1 ATP8A1 ATP8B2 ATPAF2 ATRAID ATXN7 AUNIP AURKA AURKAIP1 AVPR1A AXL B3GALNT1 B3GALT2 B3GALT4 B3GAT1 B3GAT3 B4GALNT1 B4GALT4 B4GAT1 B9D1 BABAM2 BAD BAG1 BAG2 BAIAP2 BAIAP3 BASP1 BATF BAZ1A BAZ1B BBLN BBS9 BCAP31 BCAR3 BCAT2 BCCIP BCHE BCL2L11 BCL7A BEAN1 BET1L BFSP1 BHLHE40 BHMT2 BICDL1 BIRC5 BLM BLNK BLTP2 BMAL2 BMP2K BMP6 BMX BNC1 BNIP3 BNIP3L BOP1 BRCA1 BRD3OS BRD7 BRINP1 BRSK2 BRWD1 BSN BTBD1 BTF3 BTRC BUB1 BUB1B BUB3 BUD31 BZW1 C10orf95 C11orf24 C11orf68 C17orf75 C1D C1GALT1 C1QBP C1orf174 C2CD2L C2CD5 C2orf72 C3 C8orf33 CA12 CACNA1I CACNA2D1 CACNB1 CACNB2 CACNB4 CACNG3 CACNG4 CALB2 CALCOCO1 CALCRL CALML4 CALY CAMK1D CAMK1G CAMK2N1 CAMSAP2 CAMTA2 CAND1 CANT1 CAPN2 CAPZA2 CAPZB CARD14 CARF CARM1 CASC3 CASK CASP5 CASP9 CASQ2 CAST CAT CBFA2T3 CBL CBX7 CCDC121 CCDC22 CCDC6 CCDC86 CCL11 CCL16 CCN1 CCNA2 CCND3 CCNJ CCPG1 CCR4 CCS CCT3 CCT5 CCT6A CCT7 CCT8 CD160 CD180 CD2 CD28 CD302 CD320 CD44 CD5 CD58 CD59 CD81 CD82 CDADC1 CDC123 CDC20 CDC23 CDC25A CDC34 CDC42SE1 CDC45 CDC6 CDC73 CDCA8 CDH10 CDH13 CDH16 CDH2 CDH8 CDK1 CDK20 CDK2AP2 CDK5RAP3 CDK7 CDKAL1 CDKL2 CDKN3 CEBPB CEMIP2 CENPA CENPF CENPU CEP170 CEP170B CEP68 CETN3 CFAP44 CFAP46 CFAP69 CHAF1A CHCHD3 CHCHD7 CHD3 CHD5 CHEK2 CHERP CHKB CHM CHMP2A CHMP4A CHMP6 CHPT1 CHST12 CHST2 CHSY1 CHTOP CIDEA CIRBP CKAP5 CKS1B CKS2 CLASP2 CLDN18 CLDN7 CLIC3 CLIC4 CLIC5 CLIP1 CLN8 CLPTM1 CLSTN1 CLTB CLTC CLTCL1 CLU CMA1 CMC2 CMKLR1 CMPK1 CNDP2 CNGA1 CNN1 CNNM2 CNOT1 CNOT7 CNP CNPY2 CNR2 CNTN2 COA1 COA3 COASY COG4 COL18A1 COL3A1 COL5A2 COL6A1 COLGALT1 COPB1 COPS5 COPS6 COPS7A COQ10B COQ2 CORO2A CORT COTL1 COX10 COX16 COX6B1 COX6C COX8A CPE CPLANE1 CPNE1 CPNE3 CPSF1 CPSF6 CRAT CREB3L1 CRIP2 CRISPLD2 CRK CRKL CROT CRY2 CRYBG3 CRYL1 CRYZ CS CSDC2 CSF1 CSF2RB CSF3 CSK CSNK1G1 CSNK2B CSRP1 CST3 CSTB CTDNEP1 CTNNBL1 CTNND1 CTR9 CTSL CTSS CUEDC1 CUL3 CUL4A CUL9 CUTA CWF19L1 CX3CL1 CXXC1 CYB5R1 CYBA CYBC1 CYC1 CYCS CYP2C9 CYP3A4 CYP46A1 CYP4B1 CYP4F11 CYTH1 DAD1 DAG1 DAGLA DARS1 DAZAP1 DBF4 DBI DCAF1 DCAF16 DCAF4 DCK DCLK2 DCLRE1A DCP2 DCPS DCTN1 DCTN3 DCTN6 DCTPP1 DDAH1 DDAH2 DDIT4 DDOST DDX18 DDX19A DDX23 DDX24 DDX25 DDX31 DDX39A DDX46 DDX60 DEAF1 DENND6B DENR DEPP1 DERA DESI2 DGKG DGKZ DHCR24 DHFR DHPS DHX15 DHX40 DHX58 DHX8 DHX9 DIMT1 DIO2 DIRAS3 DIXDC1 DKC1 DKK1 DKK2 DKK3 DLAT DLC1 DLEC1 DLG2 DLL3 DMAC2 DMPK DNAH17 DNAI4 DNAI7 DNAJA1 DNAJA3 DNAJB1 DNAJB4 DNAJC28 DNAJC6 DNAJC8 DNAJC9 DNM1 DNM1L DNMT1 DNMT3B DOCK4 DOCK5 DOCK6 DOCK9 DOK3 DOLK DONSON DPF1 DPM1 DPYSL2 DRC11 DRG1 DRG2 DTL DUSP14 DUSP5 DUT DYNC1LI1 DYNC2LI1 DYNLRB1 DYNLT3 E2F3 EAF2 EBNA1BP2 EBP ECHS1 ECI2 ECT2 EDC3 EDEM3 EDN3 EEA1 EEF1A1 EEF1B2 EEF1D EEF1E1 EEIG1 EFCAB11 EFCAB14 EFCC1 EFEMP2 EFHD2 EFL1 EFNA5 EFNB1 EFR3A EFR3B EFS EGLN3 EHBP1 EHD1 EHF EIF1B EIF2D EIF3A EIF3B EIF3H EIF4A1 EIF4B EIF4H EIPR1 ELAVL2 ELF1 ELF3 ELL ELMO1 ELP5 EMC1 EMC6 EMD EML1 EML2 EML4 EMP3 ENC1 ENDOG ENY2 EPB41L5 EPHA5 EPHB2 EPS8L1 ERAL1 ERBB2 ERBIN ERCC2 ERG ERH ERI2 ERMP1 ERN1 ERO1B ERP29 ESD ESR2 ETFB ETFDH ETV3 EVA1B EXO1 EXOC3 EXOSC10 EXOSC4 EXOSC7 EXOSC9 EYA1 EZH1 EZH2 EZR F12 FABP5 FADS2 FADS3 FAM114A1 FAM171A1 FAM234B FAM32A FAM3A FASTKD1 FASTKD3 FASTKD4 FASTKD5 FBN2 FBRS FBXL6 FBXL7 FBXO2 FBXO21 FBXO28 FBXO5 FCER1G FCGBP FCGR2B FCGR2C FCMR FDFT1 FDX1 FERRY3 FFAR3 FGF14 FGF5 FGFBP1 FGGY FH FHIP2B FHIT FHOD3 FIBP FJX1 FKBP10 FKBP14 FKBP1A FKBP3 FKBP4 FKBPL FKTN FLCN FLNA FLOT1 FLOT2 FLRT1 FOLR2 FOXA2 FOXK2 FOXM1 FOXN1 FOXP3 FRG1 FRMD4B FRY FRYL FSTL1 FTSJ1 FUT6 FYN FZD1 FZD10 FZD4 FZD9 G6PD GABPB1 GADD45GIP1 GAGE1 GAL3ST1 GAL3ST4 GALNS GALNT11 GAMT GAR1 GATD3 GCC1 GCDH GCLC GCLM GCNT1 GCNT3 GDAP1L1 GDE1 GDF15 GDI2 GET1 GFER GFI1 GFUS GGA3 GGPS1 GID8 GIMAP5 GINS1 GIPC1 GIPC2 GJA1 GJA5 GJB3 GJC2 GK GLB1 GLDC GLI3 GLRX5 GLS GLUD1 GLYR1 GNAI2 GNAS GNAZ GNB1 GNB2 GNB5 GNG12 GNG13 GNG5 GOLGA2 GOLGA3 GOLGA4 GON4L GOSR1 GPAA1 GPATCH2L GPC1 GPN1 GPN3 GPNMB GPR135 GPR143 GPR157 GPR162 GPR176 GPR4 GPX4 GPX7 GRAMD1B GRAP GREM1 GRHL2 GRIN1 GRIN2C GRK2 GRM3 GRWD1 GSDMB GSK3B GSPT1 GSS GSTA4 GSTM3 GSTM5 GSTP1 GSTT2 GTF2B GTF2E1 GTF2E2 GTF2H5 GTSE1 GZMH GZMM H2BC11 H2BC21 H2BC5 H2BC9 HACD2 HACD3 HADHA HARS1 HAUS4 HBP1 HCCS HCFC1R1 HCN2 HDAC1 HDAC2 HDAC3 HDAC5 HDAC7 HDC HDDC2 HDGF HEATR6 HELLS HERC3 HERC4 HGSNAT HIBCH HIGD1A HIGD1B HINT1 HIP1 HIRA HJURP HLA-B HLA-DQB1 HLA-DRB1 HLTF HMBS HMG20B HMGA1 HMGCS1 HMGN2 HMGN3 HMGXB4 HMOX1 HNRNPA2B1 HNRNPA3 HNRNPAB HNRNPD HNRNPDL HNRNPH1 HNRNPR HOXA11 HOXA2 HOXB7 HOXC11 HOXC5 HOXC6 HOXD10 HPN HPSE HPSE2 HRH3 HSBP1 HSD11B2 HSD17B7 HSF1 HSP90B1 HSPA14 HSPA9 HSPB1 HSPB6 HSPD1 HTATIP2 HTR1E HUS1 HYAL1 HYAL3 IARS1 IARS2 ICA1 ICAM5 ICE1 ID1 IDH1 IDH2 IDUA IER2 IFI16 IFI35 IFIT2 IFNAR1 IFRD2 IFT122 IFT140 IFT25 IFT27 IFT38 IFT52 IGF2R IGSF1 IK IKBKG IKZF2 IL10RA IL13RA1 IL18 IL1B IL2RA IL33R IL3RA IL6ST ILF3 ILKAP IMP4 IMPACT IMPDH2 INA INCENP INF2 ING1 INHBA INO80B INPP1 INPPL1 INSM1 INTS12 INTS13 INTS3 INVS IPO5 IPO7 IQSEC2 IRAG2 IRAK4 IRF4 IRF6 IRF9 ISOC2 IST1 ISYNA1 ITFG1 ITGA1 ITGAE ITGAV ITGB1BP1 ITGB5 ITGBL1 ITIH5 ITPKB ITPR2 IVD JADE1 JADE3 JAK3 JCAD JCHAIN JMJD4 JMJD6 JPH2 JPT1 JUN KANK2 KANSL1L KARS1 KAT5 KAT7 KATNBL1 KBTBD2 KCMF1 KCNA1 KCNAB3 KCNC1 KCNE4 KCNIP2 KCNJ10 KCNJ2 KCNJ3 KCNJ4 KCNJ9 KCNK1 KCNK10 KCNK12 KCNK2 KCNK7 KCNMB2 KCNN3 KCNV1 KCTD5 KDM2A KDM4C KDM6A KDM6B KHDRBS1 KHSRP KIAA0319 KIAA1549L KIDINS220 KIF11 KIF14 KIF15 KIF1B KIF20A KIF23 KIF2C KIF3C KIF4A KIN KLF11 KLF5 KLF7 KLHL12 KLHL2 KMT5A KMT5B KNL1 KPNA4 KRCC1 KRT32 KRT6A KRT7 KRT76 KRT9 LAGE3 LAMB4 LAMC1 LAMTOR2 LASP1 LATS1 LBR LCMT2 LCOR LDAH LDHA LEMD3 LEPROT LGALS1 LGALS2 LGALS4 LGALS9 LIMA1 LIMCH1 LIMK1 LIMS2 LLGL1 LMBR1L LMTK2 LONRF3 LPGAT1 LPP LRCH3 LRIF1 LRIG1 LRIG2 LRP12 LRPAP1 LRRC1 LRRC32 LRRC59 LSM1 LSM2 LSM3 LSM4 LSM5 LSM7 LTB LTBP4 LUC7L2 LUZP2 LXN LY6E LY6H LYRM1 LYRM2 MAD1L1 MAEA MAGED1 MAGED2 MAGEL2 MAGOHB MAN1A1 MAN2B2 MAP1B MAP2K1 MAP2K2 MAP2K6 MAP2K7 MAP3K11 MAP3K3 MAP3K4 MAP3K7CL MAP4 MAP4K5 MAP7D1 MAPK11 MAPK14 MAPK6 MAPK8IP1 MAPK9 MAPKAP1 MAPRE1 MAPRE3 MAPT MARCKSL1 MARK1 MAT2A MATN1 MBNL1 MBTD1 MBTPS2 MC4R MCF2 MCM4 MCM7 MCM9 MCTS1 MCUR1 ME1 ME2 MEA1 MED12 MED14 MED15 MED20 MED28 MED4 MED6 MED9 MEF2D MEGF6 METRN METTL1 METTL13 METTL22 METTL25B METTL5 MFAP4 MFF MGAT1 MGAT3 MGAT4B MGP MID2 MIF MIOS MIPEP MKI67 MKRN1 MLANA MLEC MLF1 MLH3 MLLT11 MMACHC MMADHC MMP12 MMP14 MMP19 MMP24 MMP27 MMP3 MMRN2 MNMIP1 MNS1 MNT MOB1A MOB3B MOG MORC3 MORF4L1 MOSPD3 MPC2 MPHOSPH10 MPHOSPH9 MPPE1 MPRIP MPST MRFAP1L1 MRM3 MRNIP MRPL12 MRPL16 MRPL19 MRPL28 MRPL4 MRPL46 MRPL48 MRPL9 MRPS12 MRPS18A MRPS22 MRPS27 MRPS30 MRPS33 MRPS34 MRPS35 MRPS7 MRTO4 MSH2 MSH6 MSL1 MSMO1 MSRB2 MST1R MT1E MTA1 MTAP MTCH1 MTCL1 MTFR1 MTG1 MTHFD1 MTHFD2 MTMR2 MTMR4 MTR MTSS2 MTUS1 MTX2 MX1 MYBL1 MYBPH MYC MYCBP MYCL MYCT1 MYDGF MYF5 MYO1C MYO7A MYOC MYOZ2 MZT2A N4BP3 NAALADL1 NAB2 NABP2 NAGA NAGPA NAMPT NANS NAP1L2 NAP1L4 NAPG NARS1 NASP NAT10 NAV3 NBPF10 NCAN NCAPD2 NCAPG NCAPG2 NCAPH NCBP1 NCDN NCF2 NCF4 NCOA4 NDC1 NDC80 NDST3 NDUFA1 NDUFA3 NDUFA5 NDUFAF3 NDUFB1 NDUFB3 NDUFC1 NDUFS3 NDUFS4 NDUFS8 NDUFV1 NECAB2 NEK11 NEK2 NEK4 NEK7 NELFA NEU3 NF1 NFASC NFAT5 NFIB NFIC NFYB NGFR NHERF1 NHLH2 NHP2 NID2 NIF3L1 NIPA2 NIPAL2 NIPAL3 NIPBL NIPSNAP1 NIPSNAP3B NISCH NKX3-1 NLE1 NLRP2 NMB NME4 NMI NMNAT2 NMT1 NMT2 NOAZFP NOD1 NOLC1 NOP16 NOP2 NOP56 NOTCH4 NOVA2 NOX4 NPEPL1 NPIPA1 NPLOC4 NPM1 NPR1 NPRL2 NPTX2 NRG2 NRGN NSA2 NSD2 NSF NSL1 NSUN3 NSUN5 NT5C NTRK3 NUCKS1 NUDC NUDT13 NUDT18 NUMA1 NUMB NUP107 NUP155 NUP43 NUP58 NUP62 NUP85 NUP88 NVL NXT1 OBI1 OCA2 OCRL OGDH OGFRL1 OGG1 OLA1 OLR1 ORAI2 ORAI3 ORC1 ORC3 ORC6 ORM1 ORMDL2 OS9 OSBPL10 OSBPL8 OSBPL9 OSER1 OSGEPL1 OSGIN2 OTUD3 OXA1L OXSM OXSR1 P2RY2 P4HB PA2G4 PACC1 PACRG PAFAH1B1 PAFAH1B3 PAIP2B PAK4 PAK5 PANK3 PAPOLA PAPSS2 PARN PARP1 PARP11 PARP6 PAX3 PAXIP1 PBK PBLD PBX1 PCBD1 PCBP2 PCBP4 PCDH1 PCDH7 PCDHB3 PCGF3 PCK1 PCK2 PCLAF PCM1 PCMT1 PCMTD2 PCNA PCNT PCSK1 PCSK5 PCYOX1 PCYOX1L PDCD11 PDCD2 PDE3A PDE3B PDE6D PDGFB PDGFRL PDHA1 PDHX PDIA4 PDIA5 PDK1 PDPN PDS5A PDYN PDZD2 PEF1 PEG10 PEMT PEPD PEX10 PEX14 PEX3 PEX5L PEX7 PFKFB1 PFN1 PGAM1 PGD PGF PGGHG PGM1 PGRMC2 PHB1 PHB2 PHF2 PHF21A PHGDH PHKB PHKG1 PHLDA2 PIEZO1 PIEZO2 PIGH PIGP PIK3CA PIK3R4 PILRA PIN1 PIP4K2B PIR PITPNB PITRM1 PKD1 PKNOX2 PKP2 PLA2G7 PLAAT1 PLCH1 PLCL1 PLD1 PLD2 PLEKHA5 PLEKHF1 PLEKHH3 PLEKHM1 PLEKHO2 PLK1 PLK2 PLK3 PLK4 PLOD1 PLOD2 PLSCR3 PLVAP PLXNB3 PMEPA1 PMF1 PMM2 PMPCA PMPCB PMVK PNISR PNMA1 PNMT PNP PODXL POLA1 POLA2 POLB POLE2 POLG2 POLQ POLR1E POLR2A POLR2B POLR2D POLR2F POLR2G POLR2H POLR2I POLR2K POLR2L POLR3B POLR3D POMT1 POMT2 PON2 POP5 POU2F2 POU3F3 PPA2 PPARA PPCDC PPDPF PPID PPIE PPIH PPIP5K2 PPL PPP1CA PPP1CC PPP1R11 PPP1R14B PPP1R16B PPP1R3A PPP1R8 PPP2R1A PPP2R2A PPP2R3C PPP2R5C PPP2R5E PPP4R1 PPP4R2 PPP6R1 PPT1 PRAMEF10 PRDM1 PRDM2 PRDX1 PRDX2 PRF1 PRKAB2 PRKAG1 PRKAR2A PRKAR2B PRKCA PRKCZ PRKD2 PRKG1 PRKN PRKX PRMT1 PRMT7 PROM1 PROZ PRPF18 PRPF39 PRPF4 PRPF6 PRPH2 PRPS1 PRPS2 PRPSAP2 PRR13 PRR36 PRR5 PRRC2A PRRC2B PRRC2C PRRX2 PRSS16 PRUNE2 PSD PSIP1 PSMA1 PSMA3 PSMA4 PSMB1 PSMB10 PSMB2 PSMB6 PSMB7 PSMB9 PSMC3 PSMC4 PSMD14 PSMD3 PSMD4 PSMD7 PSMD8 PSMD9 PSMG1 PSMG2 PSRC1 PSTPIP1 PTBP1 PTCD2 PTDSS1 PTDSS2 PTER PTGDS PTGES3 PTGIR PTGS1 PTK2B PTN PTP4A2 PTPA PTPN1 PTPN12 PTPN2 PTPN6 PTPRH PTPRK PTPRO PUF60 PUS1 PUS7 PWP2 PXDN PYCARD PYCR1 PYGL PYGM QDPR QPRT QSOX1 QTGAL QTRT1 R3HCC1 R3HCC1L RAB11A RAB11B RAB11FIP5 RAB14 RAB17 RAB1B RAB27A RAB33B RAB36 RAB5A RABEP1 RABEPK RAD21 RAD23B RAD51 RAD52 RAD54L RAI14 RALYL RAN RANBP17 RANBP2 RANBP6 RAP1GDS1 RAP2A RAP2B RAPGEF4 RASA2 RASA3 RASAL1 RASSF8 RBBP4 RBFOX2 RBM14 RBM23 RBM34 RBM38 RBM42 RBM48 RBM5 RBMX RBPJ RBPMS RCC1L RCL1 RCN3 RDH11 RDH5 RECQL4 REEP4 REEP5 RENBP RER1 RERE RESF1 RETREG2 RETREG3 REXO4 RFC2 RFC4 RFTN1 RFWD3 RFX3 RFXANK RGS11 RGS19 RGS2 RGS20 RHBDL1 RHBG RHOB RIC3 RIOK2 RIPOR1 RIT1 RLF RMND1 RNASEH2A RNF115 RNF138 RNF19A RNF220 RNF44 RNMT RNPS1 ROR1 RPA3 RPA4 RPAP3 RPH3AL RPIA RPL11 RPL12 RPL13 RPL13A RPL14 RPL15 RPL18 RPL19 RPL22 RPL23A RPL24 RPL26 RPL26L1 RPL27 RPL27A RPL29 RPL3 RPL30 RPL32 RPL34 RPL36AL RPL37A RPL38 RPL41 RPL7A RPLP1 RPN2 RPP30 RPP38 RPS12 RPS13 RPS14 RPS15A RPS2 RPS24 RPS27 RPS27L RPS3 RPS3A RPS6 RPS6KA6 RPS6KB1 RPS7 RPS9 RPSA RPUSD2 RRAGA RRAGC RRM1 RRM2 RRP1B RRP7A RSBN1 RSL24D1 RTCB RTF2 RTL8A RTN1 RTN3 RTP4 RTRAF RUSC1 RUSC2 RUVBL1 RUVBL2 RWDD1 RWDD2B RWDD3 RXYLT1 RYBP RYK S100A13 S100A8 S1PR5 SAC3D1 SACK1E SACM1L SAFB2 SAMSN1 SAP30 SAR1A SAT1 SAV1 SCAMP1 SCAMP3 SCAND1 SCAP SCARA3 SCARB1 SCGB1D2 SCML1 SCN4A SCN7A SCN8A SCNN1A SCNN1D SCPEP1 SCRN1 SDC1 SDC4 SDCBP SDHA SDHB SEC16A SEC23A SEC24A SEC24B SEC24D SEC61A1 SEC61B SEC61G SECISBP2L SEL1L SELE SELENOP SEMA3B SEMA4D SEMA6A SENP6 SEPHS2 SERBP1 SERGEF SERPINB13 SERPINB3 SERPINB4 SERPINB5 SERPING1 SERPINI1 SETD1A SETD2 SETD5 SETX SF3B1 SF3B2 SF3B3 SFN SFPQ SFRP1 SFXN1 SGCB SGK2 SH3BGR SH3BP4 SH3GL2 SH3GLB2 SHB SHCBP1 SHISAL1 SHLD2 SHMT2 SHOC2 SIGLEC7 SIGLEC8 SIK3 SIRPA SIRT4 SIRT5 SIVA1 SKIC8 SLC11A2 SLC15A3 SLC16A10 SLC16A7 SLC17A5 SLC1A5 SLC1A6 SLC22A5 SLC24A1 SLC25A15 SLC25A28 SLC25A3 SLC25A32 SLC25A36 SLC25A37 SLC25A4 SLC27A6 SLC28A3 SLC30A9 SLC34A2 SLC35B1 SLC35F2 SLC35F6 SLC37A1 SLC38A1 SLC38A10 SLC38A2 SLC39A14 SLC41A3 SLC43A1 SLC49A3 SLC4A1AP SLC52A1 SLC6A15 SLC6A9 SLC7A4 SLC8A2 SLC9A7 SLIRP SMARCA4 SMARCD2 SMARCE1 SMC3 SMC4 SMC5 SMCHD1 SMG5 SMNDC1 SMPD1 SMURF1 SMURF2 SNAI2 SNAP29 SNAPC1 SNIP1 SNPH SNRNP25 SNRNP40 SNRPD1 SNRPE SNRPF SNRPG SNU13 SNUPN SNX27 SNX5 SNX6 SNX7 SOCS2 SOCS6 SOD1 SORBS1 SORD SOS1 SOS2 SOX10 SOX12 SOX13 SOX3 SOX9 SP1 SP140 SPA17 SPAG16 SPAG7 SPATA2 SPATS2 SPCS1 SPDEF SPDL1 SPG7 SPIN1 SPOCK1 SPRY1 SPRYD7 SPTAN1 SQLE SRP54 SRPRB SRSF3 SRSF6 SRSF7 SS18L1 SSBP2 SSH3 SSNA1 SSR1 SSR2 SSX2IP ST18 ST7 STAM2 STAP1 STAP2 STARD13 STARD3 STIL STK17A STK25 STRN3 STRN4 STX4 STX6 SUCLG2 SUGCT SUN1 SUN2 SUPT16H SUPT5H SUPT6H SUPT7L SUPV3L1 SUSD4 SWAP70 SYNDIG1 SYNGR2 SYNJ2 SYNJ2BP SYPL1 TAC3 TACC2 TACC3 TAF10 TAF1C TAF4B TAF6 TAF9 TAF9B TAGLN2 TAGLN3 TANC2 TAOK2 TAP2 TAPBPL TASP1 TAX1BP3 TBC1D13 TBC1D16 TBC1D2 TBC1D2B TBC1D8 TBCB TBK1 TBL1X TBL2 TBPL1 TBR1 TBX6 TCEA1 TCERG1 TCF21 TCIM TCN1 TDP1 TDRKH TEDC2 TELO2 TENT4A TEP1 TES TESK1 TESK2 TET3 TEX10 TFDP2 TFG TFPI2 TFR2 TGDS THAP10 THAP7 THBS2 THOC5 TIMELESS TIMM10 TIMM13 TIMM17A TIMM50 TIMM8A TIMM8B TIMM9 TINAGL1 TINF2 TIPIN TKT TLE1 TLK1 TLK2 TLN1 TLN2 TLR7 TM4SF5 TM9SF3 TMBIM6 TMCO1 TMED1 TMED10 TMED3 TMED5 TMEFF1 TMEM100 TMEM109 TMEM11 TMEM127 TMEM140 TMEM147 TMEM151B TMEM158 TMEM161A TMEM183A TMEM185B TMEM258 TMEM267 TMEM35A TMEM40 TMEM50A TMEM74B TMEM97 TMLHE TMOD3 TMPO TMPRSS3 TMSB10 TMX1 TMX2 TNC TNF TNFAIP6 TNFAIP8 TNFRSF11A TNFRSF14 TNFRSF21 TNFRSF25 TNFSF14 TNIP1 TNKS TNKS2 TNN TNNC1 TNNI2 TNNI3 TNPO1 TNPO3 TNRC6B TNS2 TNXB TOB2 TOM1L1 TOMM20 TOMM22 TOMM34 TOMM40 TOMM70 TOP2A TOP2B TOR3A TOR4A TOX TOX4 TP53AIP1 TP73 TPGS2 TPI1 TPM1 TPP1 TPX2 TRA2A TRAF3 TRAF5 TRAF6 TRAK2 TRAM2 TRAPPC13 TRIB1 TRIM2 TRIM28 TRIM37 TRIM45 TRIM46 TRIM5 TRIM8 TRIO TRIP10 TRIP12 TRIP13 TRIP6 TRMT13 TROAP TRPC4 TRPC6 TRPM1 TRPM3 TRPV4 TRRAP TSC1 TSC22D1 TSC22D2 TSEN34 TSFM TSKS TSPAN13 TSPAN2 TSPAN3 TSPAN6 TSPO TSPOAP1 TSPYL4 TSR2 TTC27 TTC4 TTC9 TTK TTLL12 TTLL3 TTLL7 TUBA1B TUBA4A TUBB TUBB6 TUBG1 TUBGCP2 TUBGCP3 TUSC3 TUT4 TWF2 TXLNA TXN TXN2 TXNDC9 TXNL4B TYK2 TYMP TYMS U2AF1 U2AF2 U2SURP UAP1 UBA52 UBAP2 UBE2A UBE2G1 UBE2M UBE2N UBE2S UBE3A UBE3C UBFD1 UBL5 UBP1 UBR4 UBR7 UBXN6 UCHL5 UIMC1 ULK1 UNC45A UNC93A UPF3A UPF3B UQCR10 UQCR11 UQCRB UQCRC1 URB1 URI1 URM1 USB1 USF2 USO1 USP18 USP22 USP46 USP49 USP7 USP8 UTP20 UTP3 VAMP1 VANGL1 VAT1 VCL VCP VCPKMT VDAC1 VDAC2 VEGFA VEZF1 VGLL4 VIM VKORC1 VPS16 VPS26C VPS41 VPS4A VPS53 VPS54 VRK1 WASHC5 WDR1 WDR12 WDR25 WDR26 WDR33 WDR37 WDR43 WDR44 WDR45B WDR55 WDR59 WDR6 WDR74 WDR82 WDR91 WDTC1 WFDC1 WHRN WIPF2 WNT4 WNT6 WSB1 WWTR1 XAB2 XAF1 XDH XPNPEP3 XPO1 XPO6 XPOT XRCC4 XYLT2 YIF1A YIPF4 YIPF6 YJU2 YLPM1 YRDC YWHAE ZBED2 ZBED5 ZBP1 ZBTB17 ZBTB18 ZBTB3 ZBTB33 ZBTB6 ZC2HC1C ZC3H13 ZC4H2 ZDHHC24 ZER1 ZFAND6 ZFP2 ZFP36 ZFP36L1 ZFPM2 ZHX3 ZKSCAN3 ZKSCAN4 ZKSCAN8 ZMPSTE24 ZMYM1 ZMYM2 ZMYM4 ZMYND10 ZMYND8 ZNF112 ZNF117 ZNF133 ZNF154 ZNF16 ZNF180 ZNF202 ZNF215 ZNF22 ZNF222 ZNF225 ZNF234 ZNF235 ZNF239 ZNF250 ZNF254 ZNF273 ZNF280D ZNF32 ZNF331 ZNF337 ZNF34 ZNF343 ZNF350 ZNF391 ZNF408 ZNF415 ZNF430 ZNF432 ZNF440 ZNF451 ZNF500 ZNF550 ZNF552 ZNF562 ZNF609 ZNF668 ZNF669 ZNF675 ZNF688 ZNF692 ZNF711 ZNF74 ZNF75D ZNF768 ZNF783 ZNF804A ZNF821 ZNF84 ZNRD2 ZPR1 ZSCAN12 ZSCAN32 ZSCAN9 ZSWIM8 ZW10 ZWINT
